Paper: PMC9777620
Gene lists read by software from the paper's tables and supplementary files (Rummagene). Names were converted to human gene symbols, whatever the organism studied; row order is not kept.

Column: genes-13-02326.nxml--Syndrome
Caption: of polyps, and the possible location of tumors for each syndrome, are presented in **Table 2**  Clinical characteristics of syndromes [15,122,186,187,188,189,190,191,192]LSCMMRDSFAPAFAPMAPNAPPJSJPSCP
Genes (7): AFAP1 SGSM3 CTNNBL1 FAP CP STK11 LIAS
